Source: Rummagene, which extracts columns of genes from supplementary tables. Genes are given as human symbols even where the study used another organism, and not in the table's order.

Genes (6): CCL2 CXCL1 CXCL10 IL2 IL6 IL7
Column: srep32619-s2.xls-0-3-Variable_1
Caption: Supplementary File 1

Genes (7): CCL2 CXCL1 CXCL10 CXCL8 IL2 IL6 IL7
Column: srep32619-s2.xls-4-7-Variable_1
Caption: Supplementary File 1

Genes (11): CCL2 CSF2 CXCL1 CXCL10 IL10 IL15 IL18 IL2 IL6 IL7 SOD1
Column: srep32619-s2.xls-node_analysis-marker
Caption: Supplementary File 1

Paper: PMC5011641
